Paper: PMC7947288
Gene lists read by software from the paper's tables and supplementary files (Rummagene). Names were converted to human gene symbols, whatever the organism studied; row order is not kept.

Column: Data_Sheet_2.xlsx-Sup_table2-Unnamed_1
Caption: Click here for additional data file
Genes (193): CCNF, HNRNPA0, KIF20B, ORC1, H2AC25, SRSF5, ACTR2, RPL31, RPL37A, DIMT1, HOOK3, COBL, TCOF1, EEF2, PIWIL4, RSL1D1, H2AC11, NCAPD3, CCDC7, RPL36A, H2AC19, RPS15A, MYL12A, RPS24, RPL27A, PICALM, NCOA6, MRPS22, H2AX, SSB, ORAI1, RPL36AL, PHPT1, CSDE1, RAB15, SLBP, SLC25A4, EXOSC2, MYBBP1A, RPL29, SUB1, HNRNPA2B1, TRA2B, YTHDC2, RPL23, TLK2, GALNT13, SRP14, SRSF7, RPL28, RPLP2, RPL18A, RACK1, SAP18, SRPK1, RPS13, RPS23, ENPEP, SLC20A1, RPS9, PABPC3, PCMT1, ZC3HAV1, KPNA3, GTPBP4, RRP1, SNRPA1, TXN, HNRNPF, RPL34, RPL9, ATP5F1C, EXOC6, RPL12, PTPRA, RPL30, LOC101059915, MRPS27, PIK3CG, HNRNPH2, PRPF19, TFAM, MYL6, RRP1B, DCP1A, RIMS2, PPP2R2A, RPS29, P2RY4, KPNA4, SNRPA, MRM3, STRAP, PES1, STAU1, RPL36, RPL22, RPL13A, RPL35A, DDX21, GRWD1, ACP1, RPSA, RPL10, PHF6, RPL38, HNRNPD, LIPE, RPL26L1, H2AC14, CNBP, TFB1M, PSMD3, EEF1A2, RPL26, PATZ1, CEP350, GNL3, RPL7A, DDX24, TMA16, FURIN, GTF3C4, G3BP2, RPS12, HSPA5, NIP7, CAMKK1, CBX5, RPS15, H2AC20, RPL22L1, RBMX, DMD, RBM28, RPS11, RC3H1, SRSF2, SENP7, MSRA, CMSS1, RPL5, ILF2, RPL11, TRIM26, ALYREF, RPL27, RPS27L, C11orf98, BYSL, RPL14, RCC2, RPL3, RPL37, RPL18, CHLSN, PIWIL1, RPLP1, MRPS34, DNAJC9, EHBP1, RPS7, TLN1, C1orf35, RPL23A, GRSF1, EBNA1BP2, RPL35, TUBB4B, RALGAPA2, PURA, SNRPB2, RPS20, NPM1, NDUFAF2, FBL, MACROH2A1, FCGBP, ST8SIA5, HNRNPAB, RPL32, SFI1, H1-10, RPL21, ELMO1, FAU, KTN1, HNRNPC, HSPA4, HSPH1, SRSF6, PCBP2, YBX3
